Gene lists read by software from the paper's tables and supplementary files (Rummagene). Names were converted to human gene symbols, whatever the organism studied; row order is not kept.

Genes (15): CCR1, CCR10, CD40, CD48, CD70, DPP4, EDNRB, HSPA5, ICAM1, ITGB7, LILRB4, LY9, SEMA4A, SLC3A2, TNFRSF13C
Column: 40364_2025_Article_799.nxml-Table_2-Immunotarget

Genes (5): CCR1, CD70, ITGB7, LILRB4, SEMA4A
Column: 40364_2025_Article_799.nxml-Table_3-Target

Genes (56): BTLA, CADM1, CAV1, CCR1, CCR10, CD19, CD28, CD38, CD40, CD48, CD70, CD74, CD79A, CD79B, CXCR4, DERL3, DPEP1, DPP4, EDNRB, FCRL2, FCRL3, FCRL5, GPR160, GPRC5D, HSPA5, ICAM1, IL12RB1, IL5RA, ITGA8, ITGB7, KCNA3, KCNN3, LAX1, LILRB4, LRRC8D, LSAMP, LSR, LY9, MILR1, MS4A1, NCAM1, PARM1, PERP, PLPP5, SDC1, SELPLG, SEMA4A, SIGLEC5, SLAMF7, SLC38A5, SLC3A2, TNFRSF13B, TNFRSF13C, TNFRSF17, TNFRSF8, TXNDC11
Column: 40364_2025_799_MOESM1_ESM.xlsx-Table_S1-Table_S1_Multiple_Myeloma_Immunotargets_Identified_in_Recent_Surfaceomics_Studies_Clustered_by_Novelty_Tiers

Paper: PMC12220814
